Paper: PMC8558197
Source: Rummagene, which extracts columns of genes from supplementary tables. Genes are given as human symbols even where the study used another organism, and not in the table's order.

Column: 10549_2021_6370_MOESM3_ESM.docx-0-Gene_list_of_PredicineCARE_panel
Caption: Supplementary file3: The Gene list of 152-gene PredicineCareTM liquid biopsy assay (DOCX 15 kb)
Genes (17): HNF1A XRCC1 PIK3CA ABRAXAS1 PDGFRA PTEN RET FANCC ALK FGFR4 NFE2L2 CDKN2A ATRX STAG2 MRE11 DPYD CCND2

Column: 10549_2021_6370_MOESM3_ESM.docx-0-Gene_list_of_PredicineCARE_panel_1
Caption: Supplementary file3: The Gene list of 152-gene PredicineCareTM liquid biopsy assay (DOCX 15 kb)
Genes (17): E2F1 STK11 FLT3 FANCF NOTCH1 PIK3CB CCND3 BAP1 CHEK1 HOXB13 BRAF AKT1 MSH2 KRAS PRKACA RHEB PTPN11

Column: 10549_2021_6370_MOESM3_ESM.docx-0-Gene_list_of_PredicineCARE_panel_2
Caption: Supplementary file3: The Gene list of 152-gene PredicineCareTM liquid biopsy assay (DOCX 15 kb)
Genes (15): RET BARD1 AKT2 RHOA FANCG RAD50 NPM1 MSH6 CCNE1 CHEK2 HRAS PIK3R1 EGFR FOXA1 CD274

Column: 10549_2021_6370_MOESM3_ESM.docx-0-Gene_list_of_PredicineCARE_panel_3
Caption: Supplementary file3: The Gene list of 152-gene PredicineCareTM liquid biopsy assay (DOCX 15 kb)
Genes (16): NRAS CD74 BCL2 AKT3 PLCG2 RAD51 TMPRSS2 RIT1 FANCL IDH1 CCNE2 EPCAM ROS1 CTNNB1 FOXL2 MTHFR

Column: 10549_2021_6370_MOESM3_ESM.docx-0-Gene_list_of_PredicineCARE_panel_4
Caption: Supplementary file3: The Gene list of 152-gene PredicineCareTM liquid biopsy assay (DOCX 15 kb)
Genes (15): TMPRSS2 BRAF MTOR FAT1 ALK CXCR4 IDH2 TP53 RNF43 PMS2 NTRK1 MAPK1 EGFR RAD51B FZR1

Column: 10549_2021_6370_MOESM3_ESM.docx-0-Gene_list_of_PredicineCARE_panel_5
Caption: Supplementary file3: The Gene list of 152-gene PredicineCareTM liquid biopsy assay (DOCX 15 kb)
Genes (16): ERBB3 BRCA1 CDH1 FGFR1 GEN1 NTRK2 MAPK3 POLD1 CYP2C19 APC TSC1 FBXW7 JAK2 ROS1 MYC RAD51C

Column: 10549_2021_6370_MOESM3_ESM.docx-0-Gene_list_of_PredicineCARE_panel_6
Caption: Supplementary file3: The Gene list of 152-gene PredicineCareTM liquid biopsy assay (DOCX 15 kb)
Genes (16): FEN1 GNA11 FGFR2 MDM2 TSC2 RAD51D ERCC1 SDHB AR POLE JAK3 BRCA2 CYP2D6 NTRK3 MYCN CDK12

Column: 10549_2021_6370_MOESM3_ESM.docx-0-Gene_list_of_PredicineCARE_panel_7
Caption: Supplementary file3: The Gene list of 152-gene PredicineCareTM liquid biopsy assay (DOCX 15 kb)
Genes (16): ESR1 CYP3A4 CDK2 KDM6A BRIP1 MYD88 UGT1A1 MET PALB2 SMAD4 RAD52 GNAQ FGFR3 ARAF FGFR1 PPP2R1A

Column: 10549_2021_6370_MOESM3_ESM.docx-0-Gene_list_of_PredicineCARE_panel_8
Caption: Supplementary file3: The Gene list of 152-gene PredicineCareTM liquid biopsy assay (DOCX 15 kb)
Genes (15): NBN FGFR2 KIT GNAS SMO CDK4 DAXX ARID1A VHL PRKACA BTK EZH2 MLH1 RAF1 NTRK1

Column: 10549_2021_6370_MOESM3_ESM.docx-0-Gene_list_of_PredicineCARE_panel_9
Caption: Supplementary file3: The Gene list of 152-gene PredicineCareTM liquid biopsy assay (DOCX 15 kb)
Genes (16): NF1 KMT2C NTRK2 PRKD1 RB1 MPL SPOP DDR2 CDK6 CCND1 FGFR3 PDGFRA XPC ATM GSTP1 FANCA
